Paper: PMC12138942
Gene lists read by software from the paper's tables and supplementary files (Rummagene). Names were converted to human gene symbols, whatever the organism studied; row order is not kept.

Column: mmc2.pdf-0-Unnamed_0
Genes (25): ASPM AURKB CDC20 CLSPN DEPDC1 ERCC6L ESCO2 EXO1 GTSE1 H1-5 HMMR KIF2C KIF4A MKI67 NCAPG NCAPH NEK2 NUF2 PBK PKMYT1 RRM2 SHCBP1 SPC25 TOP2A UBE2C

Column: mmc2.pdf-0-Unnamed_1
Genes (20): ADAMTSL1 ANKRD1 AOX1 ART4 BDNF CCBE1 CXCL1 CXCL8 FLRT3 GDF6 INHBA KRT19 LRRC17 MN1 NEGR1 PLAC8 PLAC9 PLAT RFLNA TGFB2

Column: mmc2.pdf-0-Unnamed_2
Genes (25): ACE AMPD3 C20orf204 CHRNA1 CSGALNACT1 CXCL11 DEPP1 DPEP1 DRAXIN FABP4 HSD17B2 ITGA11 KCNMB4 KIF19 LIMCH1 LYVE1 PCDH12 PCDHB16 PDGFRA PDK4 RASGRP3 SATB1 TMEM273 TNFSF10 TSPAN18

Column: mmc2.pdf-0-Unnamed_3
Genes (22): ADM2 ATF3 BIRC3 CYGB FOXA3 IGFBP5 IL20RB KLF15 LITAF LPL NIBAN1 NUPR1 NXPH4 PAPPA2 PGAP4 PKIB RHOU SPX SYT17 TMIE TSLP TUBB2B
